Source: Rummagene, which extracts columns of genes from supplementary tables. Genes are given as human symbols even where the study used another organism, and not in the table's order.

Genes (49): RNF103, RPN2, SKA3, NCOA1, ZNF331, AKT1S1, AMY2A, RCC1, GALNT1, ADGRD2, ZDHHC4, AMY1A, ANKLE1, NEK6, GSPT1, FGFR4, CAB39L, TNK2, SMPD4, UPK3B, SLC10A7, DNAJC5, FKBP14, DIS3L2, MOXD1, TBL1XR1, ZNF664, ALKBH8, SLC4A8, SULF2, TFDP1, ANKRD36B, ZNF277, LDLRAD4, FBRS, HLA-DQA1, PPP1R3B, NUB1, BCLAF1, WDR90, TYRO3, PTP4A2, MTA1, ZFAND2A, SNRK, TBC1D22A, GPR107, GPR137, FLI1
Column: gb-2011-12-5-r46.nxml--Gene
Caption: of CNVs as transcriptional regulators from whole genome sequencing data coming out of the **1**  Nominally significant (P < 0.05) gene expression correlations with cellular sensitivity to chemotherapeutic agentsAKT1S1ALKBH8AMY1AAMY2AANKLE1ANKRD36BBCLAF1C13orf3C18orf1CAB39LDIS3L2DNAJC5FBRSFGFR4FKBP14FLI1GALNT1GPR107GPR137GPR144GSPT1HLA-DQA1IGLV3-21MOXD1MTA1NCOA1NEK6NUB1PPP1R3BPTP4A2RCC1RNF103RPN2SLC10A7SLC4A8SMPD4SNRKSULF2TBC1D22ATBL1XR1TFDP1TNK2TYRO3UPK3BWDR90ZDHHC4ZFAND2AZNF277ZNF331ZNF664

Paper: PMC3219969
